Paper: PMC6962646 (part 2 of 15)
Source: Rummagene, which extracts columns of genes from supplementary tables. Genes are given as human symbols even where the study used another organism, and not in the table's order.

Column: mmc2.xlsx-StemCell_Genesets_2018-RPS24
Caption: (Figure S6C). Direct, pairwise comparison of gene set enrichment analysis (Schwarzer et al., 2017) (**Table S3**)  Table S3. Gene Sets for Gene Set Enrichment Analysis
Genes (109): ABCG2, ACP4, ADCY9, ADPRM, ALDH5A1, AMIGO2, ANGPT1, ANXA3, AP3S1, AQP3, ARF4, ATAD2, ATP5F1E, ATRNL1, AZU1, BMPR1A, C5AR1, CAMK1D, CCM2L, CCR1, CD74, CD79B, CD83, CDK12, CEACAM1, CEBPD, CHAD, CLIC2, CLIP3, CNN3, CRHBP, CTSL, CTSW, CYB5A, CYP27A1, DGKA, DNPH1, DRAM1, DSC2, ECHDC3, ELF2, F13A1, FAM20C, FBLN5, GATA1, GLT8D1, GP5, HACD1, HHAT, HIP1R, HJURP, HOXA9, HOXB6, IFITM3, IL1RN, IL7R, ITGB2, JAM2, KANK2, KANK3, KCNK17, KCNV1, KIF17, LAMP5, LEF1, LGALS3, LHX6, LRP2, MACROH2A2, MYBL2, NAALADL1, NAV1, NID1, NKG7, NR4A3, OIP5, PAQR6, PARP2, PHOX2A, PIEZO2, PKP2, PLIN4, PPP1R9A, PRELID2, PREX2, PTPRK, RAB4A, RAI14, RAPGEF3, RASGEF1B, RPA3, S100B, SERPINE2, SHTN1, SLC44A4, SMPDL3B, SNCA, SORL1, SPAG9, ST3GAL6, SULF2, TAB3, TAOK3, TMEM94, TMX3, TTBK1, TUBB1, ZCCHC9, ZNF445

Column: mmc2.xlsx-StemCell_Genesets_2018-HNRNPAB
Caption: (Figure S6C). Direct, pairwise comparison of gene set enrichment analysis (Schwarzer et al., 2017) (**Table S3**)  Table S3. Gene Sets for Gene Set Enrichment Analysis
Genes (107): ADGRB3, ADGRG1, ANKRD53, ANXA11, AQP3, ARMCX2, ASAP2, ATP5MC2, BACH2, BTBD3, C1QL3, CCN5, CD44, CD86, CD8A, CDC42BPG, CDH17, CELF2, CHAC1, CLDN12, CLEC1B, CLGN, COBLL1, COL5A1, COX17, CRISPLD1, CSF1, CSF1R, CST7, CUX1, DGKA, DNAJB12, DST, ECPAS, EDEM1, EEF1AKMT3, ENAM, FAM89A, FBL, FGD5, FKBP1A, FLT3, GRTP1, GUCY1B1, GYPB, HIP1, HIP1R, HJURP, HMGA2, HOXA1, HOXA9, IFITM1, IKZF3, IMPG1, INO80B, ITGAX, KIFC3, KL, KLF4, LMCD1, MAL, MAP1A, MMP8, MNDA, MNS1, MPZL2, MS4A3, MYOF, MYOM2, NDFIP1, NFATC3, OAS1, PALM, PBX3, PDE3A, PDGFD, PDZD8, PHLDB1, PLEKHD1, POLE2, PRKAR2B, PRKCQ, PTGER4, PXDN, RAD51, RALGPS2, RFESD, RGS19, RSAD2, SCD, SDC2, SH2D4A, SIRPB1, SLC16A4, SLC40A1, ST6GAL1, SYNE2, TRAT1, TSPAN33, TSPAN5, TUFT1, USP12, VEGFA, VNN1, WDR1, ZBTB39, ZMYND8

Column: mmc2.xlsx-StemCell_Genesets_2018-HMGB2
Caption: (Figure S6C). Direct, pairwise comparison of gene set enrichment analysis (Schwarzer et al., 2017) (**Table S3**)  Table S3. Gene Sets for Gene Set Enrichment Analysis
Genes (104): ADAMDEC1, ADAMTS4, ADRM1, AK5, ALCAM, ANKRD6, ARPP19, ASPH, ATP5MJ, ATP6V1F, BABAM2, BCAT1, BLOC1S1, BTLA, C3AR1, CCL3, CCL4, CCND1, CCR5, CCT2, CD28, CD83, CD93, CDC25B, CDC6, CDCA3, CDCA7, CEBPD, CELSR2, CGN, CHIT1, CLEC11A, CLIP2, COL1A1, CTNNBL1, CTSV, CTTNBP2, DAB2, DACH2, DGKA, DNPH1, DUSP6, EEF1A2, ETV7, FBXL16, FOXD4L4, FXYD6, GBP2, GBP5, GFRA1, GJA5, HNMT, HOXA10, HOXA5, HOXD13, ICOS, ITK, ITM2A, KCNG1, KLF2, LBH, LCK, MAGI3, MEIS1, MIMS2, MNX1, MYLK, NCKAP1, NDN, NKX3-2, NXPH4, OLFM1, OLR1, PDE5A, PLS3, PRDM16, PRDX5, PTAFR, PTGS2, RAX, RGS9, RRM2, SCAND1, SH3BGRL2, SLC16A1, SLC24A4, SLC37A2, SMAD1, SOX6, SOX7, SPON2, STAT5B, TBC1D9, TECPR1, TEK, TGFBI, TLR4, TNK2, TNPO1, TRIM16, TYROBP, VIM, VSTM1, YOD1

Column: mmc2.xlsx-StemCell_Genesets_2018-PTTG1
Caption: (Figure S6C). Direct, pairwise comparison of gene set enrichment analysis (Schwarzer et al., 2017) (**Table S3**)  Table S3. Gene Sets for Gene Set Enrichment Analysis
Genes (112): ABCC4, AKAP12, AKR1C3, ALG13, ALOX15, ANK1, ANXA3, ARAP3, ATP2A1, ATP5IF1, ATP8B4, BARX1, BCL2, BPGM, BZW2, CALCA, CALD1, CBX5, CD2, CD74, CD79A, CDC45, CDK1, CERK, CFP, CHD7, CHST1, CHST15, CLDN1, CLEC4A, COBLL1, CYTIP, DEFA4, DPYD, DUSP6, ENG, ENPP2, EPB41L4A, EPCAM, F2RL2, FCGR1A, FRMD4B, FSTL1, FYB1, GOLGA8H, GPR171, HAVCR2, HLA-DRB1, HNRNPLL, HOXA11, HSPA6, HSPB6, HSPE1, IL6R, JPT1, KCNK13, KLF5, KLF9, LEF1, LOXL3, LRIG1, LTF, MEX3D, MLLT3, MSRB1, MYCT1, MYO5C, NAP1L3, NCKAP5, NEIL1, NKG7, NKIRAS1, NOXRED1, NR6A1, ORAI2, PAX1, PF4, PIK3IP1, PIK3R6, PKD2, PRDM16, PRR15, PYROXD1, RCBTB1, RIBC1, RPGRIP1, S100A4, SATB1, SCO2, SCRN3, SDK2, SETDB1, SH2D1A, SHISA7, SLC9A9, SNCA, SOX6, ST8SIA1, SYNE2, SYNPO, TBX1, TCAIM, TFDP1, TNFRSF25, TOX, TRNP1, TRPC6, TSGA13, VPREB3, ZAP70, ZBTB16, ZNF532

Column: mmc2.xlsx-StemCell_Genesets_2018-IDH1
Caption: (Figure S6C). Direct, pairwise comparison of gene set enrichment analysis (Schwarzer et al., 2017) (**Table S3**)  Table S3. Gene Sets for Gene Set Enrichment Analysis
Genes (115): ACO2, ADGRE1, AMY1A, AP3B2, APP, AR, ARHGAP25, ATP2A3, AURKB, B3GNT8, BARX2, BBOF1, BCL2A1, BMI1, C1QTNF4, C1orf21, CACNA1D, CALR, CD163, CD96, CDC20, CDC25B, CDC6, CDK14, CDR2, CFB, CHD2, CHI3L1, CLDN1, CLEC10A, CLGN, CLIP2, CLN6, CSF2RA, CTSZ, CYP1B1, DCHS2, DCXR, DEPDC1, DTD1, DYDC1, EIF5, ELL3, FCER1G, FHL1, GALM, GNAI1, GP1BA, GPR171, GRB10, GRHPR, HLA-DRA, HOXA10, HOXA2, HPGDS, ICAM4, IFIT3, IL21R, IL6ST, INIP, ITGA2B, ITGA6, KDM5D, KLRC1, KPNA2, LARGE2, LDLRAP1, LEFTY2, LGALS3BP, LPGAT1, MAP7, MCC, MMP2, MRPS30, MS4A4A, MYL6B, MYOF, NMUR1, P2RY13, PDGFC, PENK, PGF, PLBD1, PRICKLE1, PRKG1, PRSS16, PXDN, RAB27B, RASL12, RBP7, RIPK3, RSPO1, SERTAD4, SFMBT2, SLC2A1, SLC38A5, SOCS2, SORBS1, SPRR2B, STX3, SUCLG2, SWAP70, SYNE1, TEX15, TLCD4, TNFSF4, TRERF1, TUBA4A, UBE2C, UCHL1, UMODL1, USP53, WRAP53, ZBTB39, ZNF467

Column: mmc2.xlsx-StemCell_Genesets_2018-DTL
Caption: (Figure S6C). Direct, pairwise comparison of gene set enrichment analysis (Schwarzer et al., 2017) (**Table S3**)  Table S3. Gene Sets for Gene Set Enrichment Analysis
Genes (103): ACSL1, ADORA3, AIM2, ANTXR1, AP2S1, APLN, ASGR2, B3GNT7, BCORL1, BLVRB, BMP2K, BNIP3L, CADM1, CAMK2A, CD101, CD1C, CD7, CD8A, CDH1, CELF5, CHST1, CHST2, CITED4, CLK1, CLK2, CPM, CRISPLD2, CRYGD, CYTIP, DCUN1D4, DLK1, EDEM1, ELK3, ESPL1, EXO1, F2R, FBP1, FEZ1, FOCAD, GASK1B, GMPR, GSR, GYPB, HERC5, HLA-DQB1, HOXA11, HOXA3, IDH1, IKZF3, IL21R, ILDR1, IQCK, ITGA7, KCTD12, KDM4B, KLF3, LCT, LEF1, LGALS3, LGMN, LRRC2, LTF, MACROD2, MAN1C1, MPL, MSH2, MYADM, MYH10, NDN, NT5M, NUSAP1, PBX1, PDE10A, PGLYRP1, PHACTR1, PMP22, PRF1, RAG2, RAMP3, RBPMS, RIMKLA, RUNX3, S100Z, SDC4, SH2D5, SNN, SOWAHA, SP140, SPANXD, SPAST, SPSB1, ST3GAL1, STAB1, TEX9, TGFB1I1, TMEM97, TNFRSF1A, TTK, USP8, VSIR, WFS1, WWTR1, ZNF467

Column: mmc2.xlsx-StemCell_Genesets_2018-HDAC2
Caption: (Figure S6C). Direct, pairwise comparison of gene set enrichment analysis (Schwarzer et al., 2017) (**Table S3**)  Table S3. Gene Sets for Gene Set Enrichment Analysis
Genes (113): ABTB2, ACOT7, ADGRL4, AKAP5, ALDH1A1, ANKRD13D, ANO6, APP, ATG13, BCLAF1, BEND4, BUB1, CADPS2, CAPRIN2, CAV2, CCDC68, CCR1, CD1E, CD2, CDC14B, CDC25C, CDC7, CDR2, CEACAM8, CEP55, CEP78, CES5A, CFD, CKAP4, CLCN3, CLNK, CNR2, COL20A1, COL5A1, CPXM1, CRYBA4, CSF2RB, CSNK1D, CTSD, CYP27B1, DMRT2, EPC1, FBP1, FGF11, FHL1, FNDC11, FOLR2, GALNT18, GATA2, GDF1, GSDME, HAS3, HDC, HLA-DPB1, HOXA3, HOXA4, HOXB2, HTRA1, IDH3A, IDS, IL1R1, IRF8, ISYNA1, LAMB4, LEF1, LILRB4, LTB, LY6H, LZTFL1, MAP3K8, MAP4K4, MFSD2B, MMP28, MMP9, MTMR7, NDUFAF1, NECTIN3, NEK3, NFIL3, NRP1, NUDT11, OLIG2, PAQR9, PCNA, PCSK6, PNOC, PPFIA4, PSD3, RALGPS2, RANBP6, RASA1, RASGRP3, SAMD3, SCARA3, SELP, SIRPG, SLC14A1, SLC9A7, SOX1, SPIB, STXBP2, TFAP2D, TGFBR3, TIPIN, TM7SF3, TMEM200A, TMEM9, TTLL7, TUBB1, TYROBP, UHRF1, UROD, XKR5

Column: mmc2.xlsx-StemCell_Genesets_2018-CACHD1
Caption: (Figure S6C). Direct, pairwise comparison of gene set enrichment analysis (Schwarzer et al., 2017) (**Table S3**)  Table S3. Gene Sets for Gene Set Enrichment Analysis
Genes (111): ABRAXAS1, ADGRG5, AFAP1L1, AIF1, ALOX12, APP, AR, ARMCX1, B3GAT1, BCAN, BEND5, BHLHE41, BIRC2, BMP2K, BST1, CA2, CALD1, CALR, CBX6, CCL3L1, CCR2, CD160, CD163, CD28, CD6, CD81, CD8B, CDR2, CFTR, CHST15, CKAP2, CLDN1, CLK4, CNGA1, CPA3, CREB1, CREBZF, CSGALNACT1, CTSS, DGAT1, DKK1, DMRTA2, DOCK9, DSCC1, EDAR, EEF1A1, EHD3, ELANE, ERG, FKBP14, FN1, FUOM, GAS6, GPC1, GTF2H2C, GZMB, HMGB3, HOXA2, HOXA4, HOXA5, HSPB1, HVCN1, HYAL3, ID2, IL2RB, ILDR2, KIF2C, LCP1, LY86, MAP3K7, MAP3K8, MEGF6, MLLT6, MMP8, MOAP1, MSRB3, NCK1, OTX2, PBK, PLAUR, PPBP, PSKH1, RAB30, RBPMS2, REEP1, RGS2, RHOBTB3, RNF213, RNF220, RPL7, RSAD2, S100A9, SFXN3, SLC25A37, SLC34A1, SLC35F2, SMC2, SORL1, SPAG8, SPOCK2, SPP1, SPRY1, TAL1, TLE1, TMEM135, TREML1, TRH, TRIM23, VPREB3, WFDC1, ZNF430

Column: mmc2.xlsx-StemCell_Genesets_2018-NANOG
Caption: (Figure S6C). Direct, pairwise comparison of gene set enrichment analysis (Schwarzer et al., 2017) (**Table S3**)  Table S3. Gene Sets for Gene Set Enrichment Analysis
Genes (107): ABCG4, ADGRG1, ALAS1, ALOX5, AP1S2, ARHGEF10L, ARL3, BAALC, BASP1, BCL11A, BHMT2, BIVM, BLK, BLM, C11orf96, CALN1, CCL23, CCNB2, CD1A, CD2, CD300A, CD53, CD74, CD79A, CD79B, CEACAM8, CHIC1, CIITA, CLEC12B, CLN5, COQ8A, CSRP2, CTSG, CYBB, DCAF12L1, DCBLD2, DGAT2, DNTT, DSC2, EBF1, FAM171B, FOXA1, GAMT, GLDC, GLIPR1, GPR174, GYG2, GYPC, HLA-G, HMBS, HOXA5, HOXA6, HOXB3, HOXD9, IER3, IGFBP4, IPCEF1, IQGAP2, ITGAX, JMJD1C, KIF16B, KYAT3, LGALS1, LGALSL, LINGO2, LRRTM1, MANF, MECOM, MFAP3L, MNDA, MNS1, MSH6, MZB1, NEDD4L, NFIL3, NKIRAS1, NKX6-2, NTRK1, OLFM4, P2RX5, PDK4, PF4, PIM1, PREX2, PRSS57, RAB27B, RANGAP1, RAPGEF6, RHAG, RHBDL2, SAMD11, SAR1B, SELENOP, SERPINB8, SLAMF1, SLC25A26, SNORC, SOX17, SP140, SPTLC1, STEAP1, STEAP3, SUGP2, SYTL4, THEMIS, TMCC2, TXK

Column: mmc2.xlsx-StemCell_Genesets_2018-GSX1
Caption: (Figure S6C). Direct, pairwise comparison of gene set enrichment analysis (Schwarzer et al., 2017) (**Table S3**)  Table S3. Gene Sets for Gene Set Enrichment Analysis
Genes (113): ADAMTS5, ADGRG6, ADM, AK4, APOA1, ARPP21, ASNS, ATP1B1, BCL2L11, BLM, BMI1, CARD6, CASP8AP2, CCDC102A, CD6, CENPA, CHRM3, CLEC4D, CNOT4, CRIPTO, CTSC, CTXN1, CX3CR1, DACH1, DEFA3, DERL1, DOCK5, DPF3, DSTN, EDA2R, ELAPOR1, EPCAM, EXO1, FADS2, FAM169A, FCRL1, FCRL2, FGD2, G0S2, GATA2, GIMAP4, GPR153, GPR4, HOXA6, HOXA7, HOXB6, ID3, IGLL1, IL13RA1, INTS6L, ITLN1, ITM2B, KIF15, KIF5A, KPNA6, KYNU, LCP1, LGALS3, LPL, LPXN, LRAT, LRFN3, LRMDA, LY6G6F, MAL, MEIS1, MEX3C, MLLT3, MS4A3, MTARC2, MYBL2, MYO1D, NCAPD2, NCF1, NEUROG1, NID1, NMNAT3, NTF4, OBSL1, OLFM1, PBX3, PCYT1A, PDCD2L, PDE10A, PDLIM1, PPP1R9A, PREB, PRKAG1, PROS1, RAB27B, RAVER2, RPS13, RRM2B, SEL1L3, SIGIRR, SIRPB1, SLC25A37, SLC39A3, SMC4, SOCS2, SPOCK2, SPON2, STIM2, STMN1, TC2N, TLX2, TNFAIP2, TRIM9, UBE2O, WNT2, ZAP70, ZFR, ZNF304

Column: mmc2.xlsx-StemCell_Genesets_2018-ARL5B
Caption: (Figure S6C). Direct, pairwise comparison of gene set enrichment analysis (Schwarzer et al., 2017) (**Table S3**)  Table S3. Gene Sets for Gene Set Enrichment Analysis
Genes (102): ADCY2, ADRB2, ALDH1B1, ANK1, ANKRD6, ATP2B1, AURKA, BEX1, BHLHE41, BMP6, BRD8, C16orf46, CARMIL2, CBS, CCR5, CD226, CD40, CDH17, CHI3L1, CHST7, CLEC4E, CNOT6, CNRIP1, CXCL1, CYP2S1, CYP2U1, DACH1, DDAH1, DLGAP5, DMXL2, DUSP6, EFHD1, EPB41, FABP4, FAM3C, FBP1, FCGR1A, GBP6, GJC2, GNAZ, GP1BA, GUCY1A1, HIGD1A, HLA-DRB1, HMBS, HMGN5, HMMR, HOXA9, HP, HSPA1A, IFITM1, IGSF3, IPCEF1, JARID2, KIF11, LGALS2, LGALS3, LILRB3, MAP3K8, MECOM, MLLT3, MPO, MS4A3, MYCN, MYCT1, NCF1, NCR1, NUDCD3, NUMB, P2RY1, PACS1, PKIG, PLCB4, PLD3, PLEKHO1, PLIN5, PLS3, PRF1, PTGER4, PTPN4, PYCARD, RASGRF2, RBPMS, RGS2, RHPN1, SAMD14, SCO2, SEMA6D, SERTAD2, SIPA1L1, SIX6, SLC18A2, SNX10, TIAM1, TJP2, TLX1, TMEM176B, TNFAIP2, TRIM67, USP1, WDHD1, ZFHX3

Column: mmc2.xlsx-StemCell_Genesets_2018-SRSF7
Caption: (Figure S6C). Direct, pairwise comparison of gene set enrichment analysis (Schwarzer et al., 2017) (**Table S3**)  Table S3. Gene Sets for Gene Set Enrichment Analysis
Genes (111): ALDOC, ANKFY1, APAF1, ARAP3, ATF7IP2, ATP8B4, BABAM2, BACH2, BHLHE23, BIRC3, BMP8B, CALD1, CAMP, CASP12, CD109, CDC14A, CDCA2, CHRDL1, CHST13, CLDN14, CLEC10A, CLEC5A, CLEC7A, CLSPN, CMKLR1, CPPED1, CRISP3, CSF2RA, CTSS, DDHD2, DGKA, DMKN, DNMBP, DPPA4, EDNRA, ELAVL3, ENTPD6, EPHB3, EPHB4, FAM89B, FBXL2, FRMD4B, GBP2, GJA1, GNG2, GOLGA8B, HACD1, HOXB2, IFI6, IFIT2, IGF2BP2, IL10RB, IL4I1, IRF4, ITGAM, KDM2A, KIR2DS2, KLF1, KLF12, LEPR, LONP1, LPAR6, MAL, MEGF9, MEIS1, MGLL, MMP28, MYLK, NANOG, NCAM1, NOL3, NRIP3, P2RX4, PDGFC, PHOX2B, PIP5K1B, PRDX1, PTPRD, QPRT, RAB34, RRM2, RUNDC3A, SAGE1, SAP30, SATB1, SETDB1, SGCE, SIT1, SLC6A5, SLCO4A1, SMIM5, SOCS1, SOD1, ST8SIA5, STAT1, TAL1, TCAF1, TCEAL9, TENT5C, TERF1, THBS1, TLE2, TLR8, TMEM156, TMEM218, TRAF3IP3, TRO, VGLL4, WSCD2, YPEL4, ZNF365

Column: mmc2.xlsx-StemCell_Genesets_2018-LEFTY1
Caption: (Figure S6C). Direct, pairwise comparison of gene set enrichment analysis (Schwarzer et al., 2017) (**Table S3**)  Table S3. Gene Sets for Gene Set Enrichment Analysis
Genes (107): ABHD11, ADGRG3, AGBL1, ALDH1A1, ANK1, APOBEC3H, ARG1, ARHGAP10, ATOH8, B3GNT5, BHLHE22, BMPR1B, BRIX1, C3, CCL3, CD9, CDCA5, CDCA8, CLEC12B, CLEC7A, CPXM1, CR1, CSAD, CTNNAL1, DGAT2, DHFR, DLGAP5, DOCK6, DUSP3, DYNLT1, EIF6, ELAVL4, ELP4, ENPP5, EZR, FFAR3, FGD5, FGF13, FLVCR2, FOXA3, GCNT1, GLB1, GLS, GNG7, GZMH, HHEX, HMGA2, HMMR, HOPX, HOXB3, ICA1, IFI27, IFITM1, IGLL1, JAM2, KCTD12, KIR2DL2, KMO, LCK, LRMDA, LRRN3, LTBP3, MAL, MEIS1, MME, MRPL34, MSRB3, MYCT1, MYL10, NFKBIA, NKX6-2, NOSIP, NPR3, NR4A2, NUDT10, OR1L6, OR6C4, OTX1, OXCT2, PANX2, PDE5A, PDGFD, PLK3, POLA1, PPP1R16B, PPP2R5A, PRKAR2B, PROS1, RHD, SAMD4A, SAMHD1, SEL1L3, SIRPA, SNCA, SYNGR1, TBXA2R, TCF3, THPO, TIMP2, TMEM229B, TNFRSF17, TNFRSF21, TYROBP, UBR5, UGCG, VAV3, ZNF469

Column: mmc2.xlsx-StemCell_Genesets_2018-NASP
Caption: (Figure S6C). Direct, pairwise comparison of gene set enrichment analysis (Schwarzer et al., 2017) (**Table S3**)  Table S3. Gene Sets for Gene Set Enrichment Analysis
Genes (103): ABTB3, ADAM28, AKAP19, ALKAL1, ALOX5, APOBEC3A, APOC1, ARHGAP24, ATP11A, ATP2B1, BMP4, CACYBP, CCL3L3, CD22, CD36, CD38, CD53, CDAN1, CDC14A, CDC42EP2, CHAF1B, CLEC14A, CMYA5, CRISPLD2, CSTA, CUL2, CUL5, CXCR6, CYP4F12, DDX6, DHRS3, DHRS9, DOCK9, DTX4, DUSP10, ECT2, ENAH, ERG, ETS1, FCGR1A, FGFR1, GNAI1, GNGT2, GP1BA, GPR171, GRTP1, HOPX, HOXB4, IL13RA1, IL1R2, IRX5, ISG20, ITSN1, IZUMO1, JAM3, KAZN, KCNH6, KLHL14, KRTAP10-8, LDB2, MAP1A, MMP25, MMP28, MPPED2, MTHFD1, NECTIN2, NODAL, NQO1, NRP1, PEA15, PLA2G12B, PLA2G4C, PLA2G7, PLXNC1, PRTFDC1, PSMD14, PTCD2, PTPN1, PYGL, RAB6C, RAG1, REPS2, RFNG, RPLP1, SCD5, SLC2A9, SLC39A10, SMARCA1, SNPH, SNX10, SURF2, TGFA, TM9SF4, TNFSF4, TNP2, TRO, TRPC6, TRPS1, TSPAN8, TUBB1, VEZT, WFDC2, ZNF43

Column: mmc2.xlsx-StemCell_Genesets_2018-IFITM1
Caption: (Figure S6C). Direct, pairwise comparison of gene set enrichment analysis (Schwarzer et al., 2017) (**Table S3**)  Table S3. Gene Sets for Gene Set Enrichment Analysis
Genes (107): AKT1, ALDH3A2, ATP2B3, B2M, BLVRB, BMP6, BRIP1, C14orf132, CANX, CCL20, CCL3, CD19, CD28, CD5, CDK12, CEBPD, CFD, CFP, CLEC1A, CRISP3, CRK, CRMP1, CSF3R, CSTB, CXCR4, CYB5R4, DEPDC1B, DLAT, DLG3, DRAM1, DUOXA1, EBI3, EPHA2, ERCC6L, ETS2, F11R, F2RL2, FGR, FLT3, FUT4, GAS7, GPM6B, GPX1, HIF3A, HMGA2, HOXB5, HS6ST2, IGFBP2, IL13RA1, IL31RA, KIF23, KLRD1, LRP1, MAGED2, MAK, MAP3K14, MICALL2, MPV17L, MYBL1, NAALADL1, NAP1L3, NDUFB8, NME2, NOG, NOSIP, NR3C1, NRP2, NSG1, NUCB2, OASL, PDE9A, PHC1, PRTFDC1, RAG1, RBPMS, RGL3, RPL13, RYR3, SATB1, SCML2, SCRIB, SCRN1, SGK1, SLAMF1, SLC2A1, SLC8A1, SNCA, SPTB, TBC1D2, TBX21, TBXAS1, TCF7, TEAD3, TFR2, TLR10, TMEM141, TSC22D1, TTC38, TUBA8, UAP1L1, UBE2L6, UHRF1, VNN1, VPREB3, VSIG4, WTAP, ZNF521

Column: mmc2.xlsx-StemCell_Genesets_2018-KIF4A
Caption: (Figure S6C). Direct, pairwise comparison of gene set enrichment analysis (Schwarzer et al., 2017) (**Table S3**)  Table S3. Gene Sets for Gene Set Enrichment Analysis
Genes (100): ABCB4, ADA, ALDH7A1, ANGPT1, APOC2, ARHGAP6, ARMCX1, ATP7B, AXIN2, BIRC3, BMP7, C1orf21, CASP12, CAVIN2, CBX3, CCDC80, CD1D, CD302, CD34, CLDN15, CLEC1B, CLEC4A, CLNK, CORO1A, CSPG4, CYBB, DNAJC6, DNTT, DVL1, E2F8, ERRFI1, EYA2, FAM124B, FAS, FNBP1, FREM1, GALNS, GIMAP2, GNAZ, GPR171, HLX, HMMR, HOXB6, HSD17B1, IGDCC4, IQGAP2, KLHL24, LAT, LGALS1, LGALS3BP, LMNA, MACF1, MAP3K20, MPO, MYH11, NLRP1, NR4A2, NUDT11, PF4V1, PHKA1, PIM1, PIPOX, PLAUR, PPARG, PRKCD, PRR5L, PTGIR, PTGS2, RFLNB, RGS20, RPL29, RPN2, S100A8, SH2B2, SLC38A11, SLC49A4, SLPI, SOCS2, SOX6, SRRM4, SV2B, TADA1, TCEA3, TCEAL2, TFR2, TMEM43, TMEM88, TOP2A, TPPP3, TRO, TSPAN8, TTPA, TUSC1, TYRP1, UBE2C, VAMP8, VCX3A, VLDLR, ZC3H12D, ZC3H7B

Column: mmc2.xlsx-StemCell_Genesets_2018-PITX2
Caption: (Figure S6C). Direct, pairwise comparison of gene set enrichment analysis (Schwarzer et al., 2017) (**Table S3**)  Table S3. Gene Sets for Gene Set Enrichment Analysis
Genes (98): ABCC3, ADAMTS5, ANKLE2, AP3M1, ARG2, ASAP2, AURKA, AUTS2, BCAT1, C1QTNF12, CADPS2, CAVIN2, CBX5, CCHCR1, CCL18, CCND1, CD69, CD79A, CD9, CDK18, CENPQ, CLDN23, CLEC2D, CLEC4A, CLEC4E, CPT1B, CRHBP, CSF1R, CYBB, CYP4B1, DARS1, DPYSL2, EFNA1, ERICH5, ESCO2, FAM25A, FBXL8, FCGR2B, FNBP1L, FOXO1, FZD2, GASK1B, HBA1, HOXA3, HOXB7, HOXC12, HSPA1B, ICAM1, IL11RA, IL17D, ITPR2, KBTBD11, KIAA0513, KIR3DL1, L3MBTL1, LLGL2, MAGT1, MGAM, MMP9, MPDZ, MRPL33, MX1, MYCT1, MYL4, MZB1, NRG1, NSG1, NTRK1, OR8D2, PALM2AKAP2, PCCB, PDE3A, PDE6A, PLCH1, PLSCR1, PPP1R16B, PRR14, RASSF3, RFC5, RNASE3, RUVBL2, SAXO6, SLC44A4, SLC7A5, SMG7, SOCS2, SORD, SPP1, STIM2, TBX5, TGM5, TIMP3, TMEFF2, TPSG1, TRIM2, ZBTB46, ZNF101, ZNF280A

Column: mmc2.xlsx-StemCell_Genesets_2018-PSMA3
Caption: (Figure S6C). Direct, pairwise comparison of gene set enrichment analysis (Schwarzer et al., 2017) (**Table S3**)  Table S3. Gene Sets for Gene Set Enrichment Analysis
Genes (98): ADAP2, ADGRG2, ALOX5AP, ARFGEF1, ARHGAP24, B4GALNT3, BACE1, BFSP2, BUB3, CAMK1, CAVIN1, CCND1, CD160, CD1D, CD74, CD8A, CD9, CDC42EP5, CDH1, CLASP2, CLEC12A, CLEC4G, CLEC7A, CLTRN, COQ8A, DALRD3, DCTN4, DGAT1, DIP2C, DPF3, DST, ECHDC2, EFNB1, EMP1, FASLG, FHIP1B, FRMD4B, GDA, GMPR, H2AC12, HOPX, HOXB9, HPGD, IGFL2, KCNK12, KIT, LAT, LCK, LRRC26, LRRK2, LYNX1, MKRN1, MTMR11, NAGA, NAP1L1, NAP1L2, NDUFB6, OR11H4, P2RY12, PDZK1IP1, PHF11, PI4KA, PLXNC1, PMAIP1, POU5F1, PRH1, PROM1, PSRC1, PTGR3, RAB38, RAD23A, RCN1, RHOC, RO60, RRAS2, RSAD2, S100A2, S100A6, SESN2, SGMS2, SH2D2A, SLA, SLIT3, SOD2, TBC1D16, TBX21, TCN1, TDRD6, TMEM255A, TNFAIP6, TNFRSF4, TNFSF10, TNFSF4, TRIM31, TSC22D2, TUBB2B, UBASH3A, ZNF334

Column: mmc2.xlsx-StemCell_Genesets_2018-TNNT1
Caption: (Figure S6C). Direct, pairwise comparison of gene set enrichment analysis (Schwarzer et al., 2017) (**Table S3**)  Table S3. Gene Sets for Gene Set Enrichment Analysis
Genes (102): ACAP1, ADCY3, ADD2, AKR7A2, ALDH1A1, ANLN, APOBEC3H, ARHGEF10, ARPP21, ASPRV1, ATG13, ATP9A, AZU1, BATF2, BIRC3, C1QL4, CAMK2B, CAMP, CAV1, CCNI, CD22, CD5L, CDC50A, CDO1, CHD7, CLDN5, CLEC9A, CLGN, CP, CPA3, CSF2RB, CTSZ, CUL1, DCUN1D1, DDAH1, DGAT2, DIPK1B, DLX2, DNAJA4, DPP4, EDARADD, EID3, ELMOD1, FADS2, FCRLA, FDX1, FUT2, GABBR2, GARIN3, GCNT2, GFRA1, GLRA1, HCAR3, HSD17B4, IGSF5, IKZF4, IL11RA, IRF6, ITGA6, KANK2, KLRC4, LEPR, LGALS1, MAP3K7, MCTP1, MIGA1, MLKL, MRPS18B, NCKAP1, NRG1, OAF, OLFML2B, PBX1, PDE8B, PDGFC, PGM1, PHGDH, PLAAT3, PLXDC1, PPP1R15B, PRDM16, PRXL2A, PTGIR, RBPMS, RPS16, RTN4, SACK1D, SELENOP, SH2D1A, SLAMF7, SLC25A38, SLC43A2, SLC6A8, SOCS2, TASP1, TBX2, TBX5, TLR2, TMEM9B, TMTC1, TMTC2, TTC14

Column: mmc2.xlsx-StemCell_Genesets_2018-RCC2
Caption: (Figure S6C). Direct, pairwise comparison of gene set enrichment analysis (Schwarzer et al., 2017) (**Table S3**)  Table S3. Gene Sets for Gene Set Enrichment Analysis
Genes (98): ABCC8, ADAM15, ANKRD28, ANXA3, AZU1, BEX5, CALN1, CAPG, CAVIN3, CBX2, CCR1, CCT3, CD14, CD2, CD93, CDK5R1, CDK5R2, CDS1, CLIC5, COL4A5, CX3CR1, DAAM1, DDAH1, DMXL2, DZIP1L, EBNA1BP2, EFNB1, ELMO3, EPHB2, EVX1, EYA1, FAR2, FAS, FCER2, GBP5, GINS1, GPM6B, H2BC5, HBA1, HCK, HDAC9, HEY1, HLA-DQA1, IL17C, IL36A, KCNIP3, LAMA2, LBR, LEFTY1, LEPROTL1, LGALS8, LPL, MAFB, MGAT4A, MLLT3, MMUT, MUTYH, NAA38, NAP1L2, NEU1, NIBAN3, NIPAL3, NPR3, NTRK1, OCM2, PAQR8, PLBD1, PLD4, PLK4, PLXDC2, PNPLA4, PTGDS, RAB30, RARG, RHCE, RMP64, RWDD3, SERPINI1, SF1, SIPA1L2, SLC4A3, SMAD7, SPNS3, SPRR2E, STEAP3, STS, TACSTD2, TBC1D8, TMSB4X, TNNI2, TPBG, TRIM35, TSPAN33, TXNIP, VAMP4, WDR91, ZC3H12C, ZNF774

Column: mmc2.xlsx-StemCell_Genesets_2018-GJA1
Caption: (Figure S6C). Direct, pairwise comparison of gene set enrichment analysis (Schwarzer et al., 2017) (**Table S3**)  Table S3. Gene Sets for Gene Set Enrichment Analysis
Genes (100): ABCA9, ADAM22, ADGRG6, ADM, ALYREF, ANXA1, ASGR1, ATP9A, BIRC5, CABLES1, CCT4, CD1C, CD79B, CDK9, CIMAP1B, CKAP5, CKB, CLEC6A, CLMN, COPZ2, CPM, CRACD, CTSH, CYP4X1, DARS1, DDIT4, DNMT3B, DPP4, DUSP6, ELK4, EPM2AIP1, ESAM, F5, FBP1, FOXA1, GBP5, GOLGA1, GUCY1A1, H4C4, HAL, HBA2, HCFC1R1, HDAC11, HEG1, HGF, IDE, IGFBP7, IQGAP2, ITGAL, JAG1, KIF23, MERTK, MICAL1, MLKL, MMP2, MRPL37, MUCL3, MYB, MYCT1, NDRG4, NGB, NR2F6, PASK, PCDH9, PDCD7, PDX1, PLEKHA5, PLPP3, PRKCH, PSMD9, PTGS2, QPCT, RAPH1, RBBP5, RBBP6, RIN2, RNASE3, RPS4X, RTN2, S100A4, SCN3A, SGK1, SLC23A2, SLC38A1, SLPI, SNX8, SORL1, SPECC1, SPIB, SPNS3, TBC1D16, TF, TIE1, TLE1, TNNT2, TPP1, TRAF3IP3, TWSG1, UBASH3A, VPS13C

Column: mmc2.xlsx-StemCell_Genesets_2018-GNL3
Caption: (Figure S6C). Direct, pairwise comparison of gene set enrichment analysis (Schwarzer et al., 2017) (**Table S3**)  Table S3. Gene Sets for Gene Set Enrichment Analysis
Genes (99): ABCA5, ABCC4, AP1S2, ARHGAP26, ASPNAT, BLZF1, CA1, CACNA2D1, CAPN7, CARD16, CCR1, CCT7, CD163, CD27, CENPE, CENPU, CES1, CLDN10, CMYA5, CNN3, COL5A1, CRLF1, CST7, DAP3, DDX3X, DLK1, DMKN, DNAJC9, DNAL4, EIF1AX, EMP1, ENAH, ERP27, F5, FBP1, FOXA2, FRMD5, GUCY1A1, H2AC25, HASPIN, HEMGN, HOXD8, HPCAL1, HRK, ID2, IDS, IFT80, IGF2R, IL17RB, IMPA1, INHBB, ITM2A, KIAA1549L, KLRB1, KYAT3, LAMB1, LCK, LYSMD2, MAD2L1, MAF, MCF2L, MGAT4A, MTERF4, MYL1, NCALD, NIPAL1, NKX2-1, NOSIP, P2RY10, PAQR8, PCMT1, PICALM, PITX1, PLEKHF1, PLIN2, POLE, PTPRD, RAP1A, RBM14, RBPMS2, RIIAD1, RSAD2, RTP4, SCIMP, SEMA4A, SIRPA, SLC14A1, SLC29A1, SLITRK4, SMAD1, STAP1, SYTL4, TAGLN2, TAL1, TFDP2, TFRC, TMEM156, TMEM176B, TRAF1

Column: mmc2.xlsx-StemCell_Genesets_2018-TDGF1
Caption: (Figure S6C). Direct, pairwise comparison of gene set enrichment analysis (Schwarzer et al., 2017) (**Table S3**)  Table S3. Gene Sets for Gene Set Enrichment Analysis
Genes (101): ABLIM1, ADCY6, ADM, AHSP, AKR1C2, ALOX5AP, ANLN, ASB9, BRWD1, CAT, CAV1, CCL14, CCT8, CD52, CDC50B, CFP, CLMN, CMAS, CNKSR1, COBLL1, COL1A2, CRHBP, CRHR1, CST7, CTCF, CTSF, DDX46, DLG5, DOK4, DPF3, DST, EGFR, ENG, ENHO, ERG, ESM1, EVC2, EXT2, F13A1, F5, FES, FFAR2, GEN1, GP5, GPR18, HAS1, HBA2, HBZ, HIVEP2, HRK, IQCE, KIF11, KLHL4, KLRC1, LDLRAD4, LGMN, LPCAT2, LRP11, LY96, MTFR2, NDC80, NIBAN3, NMT2, NRIP1, OBSCN, OSBPL1A, PEAR1, PELI1, PKP3, PLVAP, PRAM1, PRTN3, RAB11FIP5, RAPH1, RASSF3, RBM38, REST, ROBO1, RSAD2, RUBCNL, SASH1, SERTAD1, SEZ6, SIRPB2, SIX3, SKAP1, SLC6A15, SLC6A8, SNCG, SORD, SRPK3, SRRT, STXBP5, SYPL2, TNFSF13, TRAF3IP3, TSPOAP1, UGT8, VTI1A, WDR91, WTAP

Column: mmc2.xlsx-StemCell_Genesets_2018-NME2
Caption: (Figure S6C). Direct, pairwise comparison of gene set enrichment analysis (Schwarzer et al., 2017) (**Table S3**)  Table S3. Gene Sets for Gene Set Enrichment Analysis
Genes (99): ABCC4, AKAP19, AKTIP, ALS2CL, ARHGAP6, B3GALNT1, C18orf54, CACNB2, CBLN2, CCR2, CD27, CD302, CDH2, CDHR1, CDK11B, CDK14, CDK4, CDKN2B, CFP, COL16A1, COPS5, CPT1C, CUTA, CXXC4, DDX52, DST, DTX4, E2F5, EMC9, ERC1, ERG, ERO1B, ESR1, FAM111A, FBXL13, FCRLA, FMNL2, FOXK2, GFRA2, H1-4, H3C11, HAPLN3, HES1, HLA-DOB, HOPX, ICAM4, IFI27, IRX3, KGD4, KIF15, KIR2DL1, LAMP1, LGALS2, LPA, LRRC27, LRRTM2, LST1, MAOB, MFAP3L, MFHAS1, MMP1, MPO, MRC2, MYO6, MYT1, NEFH, NEK2, NHLRC3, NISCH, NSUN7, NT5E, PCED1A, PILRA, POU4F1, PRG4, PRSS3, PSAT1, RASA4, RDX, RHOF, RNASE3, RPS6KA2, SHC3, SLAMF7, SOCS2, SORD, SS18, STX3, TAL1, TBX5, TCEA3, TFDP2, TMEM176B, TNFRSF21, TRAF5, TRPM2, ULK1, VEGFC, XCL1

Column: mmc2.xlsx-StemCell_Genesets_2018-RPLP0
Caption: (Figure S6C). Direct, pairwise comparison of gene set enrichment analysis (Schwarzer et al., 2017) (**Table S3**)  Table S3. Gene Sets for Gene Set Enrichment Analysis
Genes (97): ABCC3, AFG3L2, AGAP3, ANXA2, ANXA5, APBA3, ARHGEF10L, B3GNT7, BCL2L11, BPGM, CBX4, CCR2, CD244, CDC42EP2, CDCA7, CDT1, CELF4, CENPA, CHI3L1, CLEC10A, CNST, CPNE8, CSF3R, CTSG, CXCL14, CXCL2, CXCL5, CXCR1, CXCR3, DENND6B, DENR, DNASE1L3, DTX1, EPHB1, EPHX2, FAM20A, FMO5, FUT4, G2E3, G3BP1, GINS1, GLRA3, GPM6B, GPR21, GSTM5, HBQ1, HIVEP2, HLA-DQA1, HVCN1, ICOS, IGFBP2, IQSEC2, ITM2B, KLF1, KREMEN1, LHX2, MAGEB1, MAGEF1, MAGI2, MAP7, NEUROD1, NEXN, NKX2-8, P2RX5, PABPC5, PARP12, PISD, PMAIP1, POP5, PPP1R16B, PRSS23, PRTFDC1, RAD51AP1, RASL12, RBM15B, RORA, RPIA, RPL10, RPS19, SESN3, SIT1, SLC11A1, SMARCA1, SNAP23, SOAT1, SRD5A2, STAT5B, TES, TIMP3, TOR3A, TRH, TSPAN8, UNC45B, VAPA, VNN2, ZAP70, ZFPM1

Column: mmc2.xlsx-StemCell_Genesets_2018-LIN28A
Caption: (Figure S6C). Direct, pairwise comparison of gene set enrichment analysis (Schwarzer et al., 2017) (**Table S3**)  Table S3. Gene Sets for Gene Set Enrichment Analysis
Genes (98): ACSL4, ACTN1, ADAM15, ADCY9, ADGRL3, AK2, AKTIP, ANK1, ANKRD9, ARHGEF6, ATP2A1, B4GALNT2, BCL11B, CBX8, CCR6, CD163, CD1B, CD22, CD70, CETN3, CPA3, CREBL2, CTSW, CYFIP1, DHRS9, DHX36, DLG3, DNASE1L3, DOK2, DPP4, EGF, ENPP5, ERG, ERMP1, ESCO1, FAM161B, FCGR2A, FGGY, FOXG1, G0S2, GAMT, GAS2L3, GPT2, GRIK2, GRN, H2BC5, HLA-DQB1, HMMR, HS6ST2, IFI27L2, IL7R, IMPA2, IQGAP2, ITGB3, JAZF1, KLHL14, LEF1, MAP3K9, MAPK8, MARCKS, MDM4, MEF2C, MEPE, MKI67, MPPED2, MS4A3, NDUFB10, NFATC2, NFIA, NMT2, NPHP1, PCMT1, PLAAT2, PLSCR4, PPM1J, PPP2R2B, PRDX6, PRKCH, PROK2, RBPMS, RNF114, RTL4, SCIN, SFRP1, SLC39A4, SLC39A8, SMTN, SPANXB1, SRCIN1, SRGN, TAPBPL, TBXA2R, TBXT, TMOD1, TPM4, UROS, VEGFD, ZBP1

Column: mmc2.xlsx-StemCell_Genesets_2018-HMGA1
Caption: (Figure S6C). Direct, pairwise comparison of gene set enrichment analysis (Schwarzer et al., 2017) (**Table S3**)  Table S3. Gene Sets for Gene Set Enrichment Analysis
Genes (94): AADACL4, AMACR, ATOX1, B4GALNT4, BBX, BMP2K, CA13, CAPN5, CBX5, CCBE1, CCR7, CD19, CD8B, CD9, CFL1, CHST13, CR2, CRIP3, CYB561, CYTH1, DACH1, DHX9, DMKN, DMTN, EFHC2, ELANE, EMP1, EVA1B, EVL, FAM193B, FCRL1, FGD4, FSTL1, GCA, GLUL, GNPDA1, GPR18, GRB10, H2AC18, HBA2, HEMGN, HLA-G, HPSE, HSPA4, HTATIP2, ICOS, IDH1, IL15, IL1RAPL2, ITM2A, ITPR1, KIR2DL5A, LMTK1, LPXN, MAPK10, MCEMP1, MEIS1, MGST1, MMRN1, MRC2, MS4A6A, NF1, NHP2, NKG7, PANX2, PDE4DIP, PDGFC, PDZK1IP1, PID1, PLA2G4C, PLCG2, PLIN2, PLOD2, PROX2, PSD3, RBMS1, SEMA4F, SHMT2, SLC20A1, SLC2A1, SLC30A4, SLC31A2, SNX8, SOX7, SQOR, SRGAP2, STRBP, THBS1, TPD52L1, TRA2A, TTK, TUBB6, WNK3, ZNF385D

Column: mmc2.xlsx-StemCell_Genesets_2018-RSL24D1
Caption: (Figure S6C). Direct, pairwise comparison of gene set enrichment analysis (Schwarzer et al., 2017) (**Table S3**)  Table S3. Gene Sets for Gene Set Enrichment Analysis
Genes (96): ABHD17A, AKR1C4, ATP1B2, B3GALNT1, B4GALT2, BHLHE40, CA2, CBX4, CCND2, CD300LB, CDCA7, CDKN2C, CENPA, CHCHD1, CHI3L2, CLEC4A, CMTM5, CPNE8, CSGALNACT1, CTF1, CX3CR1, DDX39A, DLG3, DNAJC10, DNMT3B, DOCK5, EFNA1, EIF2AK3, ELOVL6, EYA2, FCER1A, FGF13, FGR, FUCA1, GCSH, GMPR, GPM6A, GPR84, GRIA3, GYPE, HGF, HLA-DRB4, HLF, JAZF1, KAZN, KRT16, LAMP1, LCN2, LRATD2, MAF, MAPKAPK2, MID1, MME, MSRB3, MYC, MYL4, NAP1L3, NDUFS6, NMT2, NRIP1, OAS2, OCEL1, OGT, ONECUT2, PILRA, PLEKHG7, POU3F1, PROM1, PSMD5, RHBDF1, RNH1, RSPH9, S100A8, S1PR3, SH2D1A, SIGLEC5, SIX2, SKP2, SLA, SLAMF7, SMOX, SNX10, SOCS2, STX1A, STYK1, SUPT3H, TAF1D, TCF19, THAP9, TLR1, TMC7, TMPO, TRIM5, VPS37B, WFDC1, YPEL4

Column: mmc2.xlsx-StemCell_Genesets_2018-TPX2
Caption: (Figure S6C). Direct, pairwise comparison of gene set enrichment analysis (Schwarzer et al., 2017) (**Table S3**)  Table S3. Gene Sets for Gene Set Enrichment Analysis
Genes (93): ABCB4, ACADSB, ALDH1A1, ARHGEF5, B4GALT6, BTBD3, C5orf15, CA8, CALN1, CCDC50, CCL7, CCR9, CD22, CD34, CD48, CD83, CDCA7, CPA3, CPNE8, CTTN, CXCL12, CYP2E1, DDX17, DLGAP5, DNMT3B, DPP4, DUSP6, EVI2B, FAM124B, FBXO3, FGD2, GATA3, GMPR, GP1BB, GYPC, H3C10, HLF, HPGD, IFITM2, IMPA2, IRF8, ITM2A, KAT6A, KITLG, KLHL9, LAPTM4B, LRRC2, LRSAM1, LUM, MBOAT2, MED12L, MME, MPZL2, MSRB3, NDUFAF1, NECTIN1, NIBAN3, NTF4, NUDT1, OAS1, OLIG3, PHLPP2, PI3, PLCB4, PRKCA, RABGAP1, RAD51AP1, RETN, S100A10, SHTN1, SIGIRR, SLAMF6, SLC22A4, SLC6A9, SLITRK2, SNTB2, SOCS3, SPHK1, SPX, TACC2, TARBP1, TCAF1, TNFRSF9, TPM2, TRIM7, TSPOAP1, TUB, UCK2, UTP4, VAT1, VMO1, WEE1, ZBTB7B
